Paper: PMC10885714
Source: Rummagene, which extracts columns of genes from supplementary tables. Genes are given as human symbols even where the study used another organism, and not in the table's order.

Column: main.nxml-Table_3-Stats
Genes (5): CLIC1, PRB3, C6orf47, BAG6, GPANK1
